Paper: PMC10630188
Source: Rummagene, which extracts columns of genes from supplementary tables. Genes are given as human symbols even where the study used another organism, and not in the table's order.

Column: skad309_suppl_supplementary_tables_s1-s4_figures_s1-s2.docx-1-Gene
Caption: to allow for 10% refusal a basal diet of corn silage and alfalfa hay (**Supplementary Table S1**)  Click here for additional data file
Genes (13): CXCL12, GCNT3, B3GNT3, LAMB2, AOX1, GPX8, CCL16, GALNT18, IL33, FN1, ITGA2, CXCL14, GALNT5

Column: skad309_suppl_supplementary_tables_s1-s4_figures_s1-s2.docx-2-SYMBOL
Caption: to allow for 10% refusal a basal diet of corn silage and alfalfa hay (**Supplementary Table S1**)  Click here for additional data file
Genes (35): PLA2G4A, ACHE, GALNT5, RRM2B, GSTM2, LAMB2, GATA4, B3GNT3, IL33, CSF2, PPP2R2B, FMO5, BIRC3, NFATC2, THBS3, GSTA1, RBL2, CDKN1C, FASLG, CXCL14, GCNT3, TUBA1A, RELN, GALNT18, CCL4, CCL16, PTGIS, CCL21, FLNA, FN1, CXCL12, CCL14, AOX1, GPX8, ITGA2
